Gene lists read by software from the paper's tables and supplementary files (Rummagene). Names were converted to human gene symbols, whatever the organism studied; row order is not kept.

Genes (10): HDAC8, USP2, ARID1A, EZH2, TERT, RUNX2, CUL4A, CAV3, CALD1, IGFBP3
Column: Supplementary_Data9.xlsx-Gene_expression_sets-Unnamed_1
Caption: results suggested that the fusion gene was detectable in numerous but not all samples (**Table SI-1**)

Genes (79): CDH11, STEAP1, MSX1, WNT5A, JAK1, CSNK1E, PRKCB, KDSR, GYG2, PFKP, CES1, IL1RAP, IGFBP4, SLC1A4, LY96, PSEN1, EGR2, MYO10, PPFIA3, FOS, STAT6, CRIP2, ME1, CD1E, ST6GAL1, CD99, CD79A, ZDHHC3, MAPT, IPO13, SYT1, FNBP1, GABARAPL1, GRK5, GLCE, GPSM3, G0S2, OLFM1, KYAT1, MAN2A2, GLG1, CCND1, CAV2, SMARCC1, CHN2, RCOR1, RHOH, NPTXR, CSPG5, ATF5, ATP1A1, SH2B3, HLA-E, SIRPA, CDK14, CEBPB, NELL2, VWA5A, FCGRT, HES1, HOXD9, DPYSL2, RUNX3, FADS1, SORD, XPNPEP1, DAPK1, CAV1, MYC, ARHGEF1, CSRP1, CCK, HIPK1, ID2, CITED2, STARD13, TRIM2, UAP1, AK3
Column: Supplementary_Data9.xlsx-Gene_expression_sets-Unnamed_2
Caption: results suggested that the fusion gene was detectable in numerous but not all samples (**Table SI-1**)

Genes (35): ATF1, KLF6, ID1, H3C3, STOM, TIPARP, FOSL2, NBPF10, MAPRE2, TXNDC11, H2AC21, CRIM1, EBLN2, DUSP1, TFPI2, FOS, EPC1, CDK6, LUZP1, POPDC3, SMAD7, SOCS5, VMP1, H2AC20, TNIK, LMO7, LRIG3, CCN2, TXNDC12, CCN1, TRAM1, ANK3, JUN, ZNF184, H1-2
Column: Supplementary_Data9.xlsx-Gene_expression_sets-Unnamed_3
Caption: results suggested that the fusion gene was detectable in numerous but not all samples (**Table SI-1**)

Genes (229): NUF2, DUSP1, BRIX1, PLEKHF2, ATAD3C, HYLS1, SKA3, SPAG5, HMGB2, KPNA2, STOM, GNB3, CACNG8, DHRS11, RHOBTB3, RPL28, SGO2, ARL6IP1, H2AC20, DEPDC1, AKR1C2, H4C8, NUSAP1, WDR43, MYC, E2F5, CENPA, CSRNP2, FOSB, KIF18A, PRC1, CKS2, PSRC1, RRM2, ENPP2, LRP1, RYR1, NOP16, TRAM1, CDCA2, H3C2, NDC1, H2BC9, NCAPH, GPSM2, PLK1, LRIG3, LIN9, CRIM1, SPRY4, KBTBD2, H2AC11, ANK3, MPP4, CCNB1, DLGAP5, FOXO1, TMX2, UBE2C, KIF23, OIP5, MLC1, ZNF184, DNAJC8, TTK, NCOR2, TNIK, TXNDC12, TMPO, SLC14A1, TOP2A, FOSL2, LDHA, OBSCN, NEK2, ID2, H2AC15, H2AC16, ZNF143, LY6H, EBLN2, CCN1, CDCA3, CLIP3, SORD, LUZP1, MAPRE2, CEP20, PTPRD, AUTS2, SACK1D, NCAPD3, PIMREG, TFPI2, KNSTRN, CHCHD7, ERCC6L, ZBTB2, CDKN2C, NPW, CEP85, DPYSL3, HJURP, KLF6, ATF1, CDC25C, H4C4, HSP90AA1, HMMR, TPX2, HES1, ASPM, ZC3H12C, ZNF789, CTTNBP2, EPC1, KIF14, ZNF480, HDAC9, RSBN1, H2BC13, PBK, WDR35, JPH1, DCLK1, LMO7, CDC20, MKX, SLC25A17, APOLD1, CEP55, ABCB1, RUMY1, NPAT, FTH1, KIF2C, CENPE, AURKA, H2AC8, RACGAP1, CCNB2, NRXN3, MUC19, H3C8, ZNF367, RANGAP1, FABP5, CDH17, H3C3, CDKN3, ZFX, UBE2T, ERAP1, FOS, SAPCD2, NUP35, TXNDC11, ATP11B, WDR20, RALGAPA2, NSDHL, NRIP1, ACTL6A, VMP1, KBTBD8, ATG3, ELMO1, SMAD7, GAS2L3, SOCS5, CSE1L, CXCL1, TMEM97, SELENBP1, UTS2, CDK1, ISG15, TGFBI, USP42, RUNDC3B, CDK6, NICOL1, DNAH8, PDZD7, CKAP2L, H2BC15, CAV1, BUB1, ID1, ZNF267, NBPF10, RORB, PNPT1, BUB1B, PGGHG, TRIP13, TBC1D4, H1-2, JUN, CCN2, SLC4A3, H2BC3, SYT2, DDX21, RPS28, PRPS1, P3H2, ASS1, WDR97, CDCA8, MAD2L1, FABP4, COPS3, UBE2QL1, CCNA2, TUBG1, SALL1, H2AC21, RNF26, SGK1, HSPH1, TIPARP, DIMT1, PLXNA3, ADM2, PWWP2A, MSL2, KIF20A, POPDC3
Column: Supplementary_Data9.xlsx-Gene_expression_sets-Unnamed_4
Caption: results suggested that the fusion gene was detectable in numerous but not all samples (**Table SI-1**)

Genes (40): CDH17, ATF1, LIN9, FOXO1, SACK1D, FOS, LRIG3, RUMY1, ID2, TFPI2, COPS3, PBK, KLF6, CCN2, SGK1, CCNB1, CDC25C, PLK1, CDKN2C, PTPRD, AURKA, MYC, SPRY4, CAV1, UBE2C, SELENBP1, ID1, ISG15, TGFBI, JUN, DUSP1, E2F5, CDK1, CCNB2, CDK6, ASS1, KIF14, UBE2QL1, CDKN3, CXCL1
Column: Supplementary_Data9.xlsx-Gene_expression_sets-Unnamed_5
Caption: results suggested that the fusion gene was detectable in numerous but not all samples (**Table SI-1**)

Genes (27): ELMO1, ZNF789, AKR1C2, DNAH8, RPL28, MUC19, CTDP1, NPW, LY6H, SELENBP1, NCOR2, NACAD, GNB3, AUTS2, SLC4A3, PDZD7, ADM2, CAPS, CCDC136, RYR1, RORB, RALGAPA2, SYT2, PRPF31, CACNG8, CHCHD7, OBSCN
Column: Supplementary_Data9.xlsx-Gene_expression_sets-Unnamed_6
Caption: results suggested that the fusion gene was detectable in numerous but not all samples (**Table SI-1**)

Genes (12): MCL1, CTTN, MDM2, MLH1, CDH11, BIRC5, STAT3, TNC, PKM, FN1, MAX, VEGFA
Column: Supplementary_Data8.xlsx-Found-not-found-Unnamed_1
Caption: results suggested that the fusion gene was detectable in numerous but not all samples (**Table SI-1**)

Genes (34): TP53, CD44, MRE11, FAM3B, CFLAR, BIN1, CASP2, IRF3, KRAS, CEACAM1, HRAS, RAC1, MST1R, CCND1, CD82, LDHC, BCL2L1, TERT, HLA-G, RB1, AR, GLS, EGFR, IL7, CASP8, ANXA7, KLF6, PPARA, FGFR2, PTEN, BRAF, PFKFB3, CASP9, AIMP2
Column: Supplementary_Data8.xlsx-Found-not-found-Unnamed_2
Caption: results suggested that the fusion gene was detectable in numerous but not all samples (**Table SI-1**)

Genes (18): VCPKMT, PKM, MLH1, VEGFA, MFN1, TP53BP1, MDM2, STAT3, BCL2L13, TNC, TP53BP2, MCL1, MAX, CTTN, BIRC5, CDH11, SLFN11, FN1
Column: Supplementary_Data8.xlsx-Groups-Unnamed_2
Caption: results suggested that the fusion gene was detectable in numerous but not all samples (**Table SI-1**)

Genes (21): POC5, KMO, LMO7, HLCS, STRADA, SELENBP1, TRA2A, ACADVL, ZFAND1, EPB41, ZNF283, SMARCB1, TRDMT1, NOP58, OGT, POLDIP3, TM7SF3, TCAIM, ATP13A3, RMDN1, TSPAN3
Column: Supplementary_Data5.xlsx-PSI_filtered-Unnamed_3
Caption: results suggested that the fusion gene was detectable in numerous but not all samples (**Table SI-1**)

Genes (13): ARID1A, ARID1B, ACTL6A, SMARCE1, SMARCA2, SMARCC2, ACTL6B, ACTG1, SMARCD1, ACTB, SMARCA4, SMARCB1, SMARCC1
Column: Supplementary_Data7.xlsx-BAF_complex-Table_SVI_BAF_complex
Caption: results suggested that the fusion gene was detectable in numerous but not all samples (**Table SI-1**)

Genes (12): ACTL6B, ACTL6A, SMARCB1, SMARCC1, SMARCD1, SMARCA4, ACTG1, SMARCC2, SMARCE1, ARID1B, SMARCA2, ARID1A
Column: Supplementary_Data7.xlsx-BAF_complex-Unnamed_6; Supplementary_Data7.xlsx-BAF_complex-Unnamed_7
Caption: results suggested that the fusion gene was detectable in numerous but not all samples (**Table SI-1**)

Paper: PMC8815407
